Paper: PMC4246430
Gene lists read by software from the paper's tables and supplementary files (Rummagene). Names were converted to human gene symbols, whatever the organism studied; row order is not kept.

Column: 12864_2014_6680_MOESM9_ESM.docx-1-Protein_name
Caption: all solute carrier genes (SLC genes) that were expressed in YS epithelium (Additional file **9**)  Additional file 9: SLC gene expression. (DOCX 294 KB)
Genes (11): SLC2A3, SLC2A13, SLC2A12, SLC2A5, SLC2A7, SLC2A14, SLC2A1, SLC2A11, SLC2A2, SLC2A6, SLC2A4

Column: 12864_2014_6680_MOESM9_ESM.docx-3-Protein_name
Caption: all solute carrier genes (SLC genes) that were expressed in YS epithelium (Additional file **9**)  Additional file 9: SLC gene expression. (DOCX 294 KB)
Genes (7): SLC4A4, SLC4A11, SLC4A10, SLC4A3, SLC4A5, SLC4A1, SLC4A8

Column: 12864_2014_6680_MOESM9_ESM.docx-4-Protein_name
Caption: all solute carrier genes (SLC genes) that were expressed in YS epithelium (Additional file **9**)  Additional file 9: SLC gene expression. (DOCX 294 KB)
Genes (11): SLC5A9, SLC5A8, SLC5A12, SLC5A3, SLC5A5, SLC5A10, SLC5A6, SLC5A1, SLC5A7, SLC5A2, SLC5A4

Column: 12864_2014_6680_MOESM9_ESM.docx-8-Protein_name
Caption: all solute carrier genes (SLC genes) that were expressed in YS epithelium (Additional file **9**)  Additional file 9: SLC gene expression. (DOCX 294 KB)
Genes (9): SLC9A3, SLC9A6, SLC9A4, SLC9A5, SLC9A2, SLC9A1, SLC9A7, SLC9A8, SLC9A9

Column: 12864_2014_6680_MOESM9_ESM.docx-11-Protein_name
Caption: all solute carrier genes (SLC genes) that were expressed in YS epithelium (Additional file **9**)  Additional file 9: SLC gene expression. (DOCX 294 KB)
Genes (8): SLC12A1, SLC12A3, SLC12A4, SLC12A2, SLC12A6, SLC12A7, SLC12A8, SLC12A5

Column: 12864_2014_6680_MOESM9_ESM.docx-16-Protein_name
Caption: all solute carrier genes (SLC genes) that were expressed in YS epithelium (Additional file **9**)  Additional file 9: SLC gene expression. (DOCX 294 KB)
Genes (8): SLC17A5, SLC17A1, SLC17A9, SLC17A3, SLC17A7, SLC17A6, SLC17A8, SLC17A2

Column: 12864_2014_6680_MOESM9_ESM.docx-20-Protein_name
Caption: all solute carrier genes (SLC genes) that were expressed in YS epithelium (Additional file **9**)  Additional file 9: SLC gene expression. (DOCX 294 KB)
Genes (6): SLCO1B3, SLCO2A1, SLCO1C1, SLCO1A2, SLCO1B1, SLCO2B1

Column: 12864_2014_6680_MOESM9_ESM.docx-21-Protein_name
Caption: all solute carrier genes (SLC genes) that were expressed in YS epithelium (Additional file **9**)  Additional file 9: SLC gene expression. (DOCX 294 KB)
Genes (13): SLC22A10, SLC22A13, SLC22A9, SLC22A12, SLC22A7, SLC22A16, SLC22A17, SLC22A14, SLC22A4, SLC22A8, SLC22A5, SLC22A15, SLC22A25

Column: 12864_2014_6680_MOESM9_ESM.docx-23-Protein_name
Caption: all solute carrier genes (SLC genes) that were expressed in YS epithelium (Additional file **9**)  Additional file 9: SLC gene expression. (DOCX 294 KB)
Genes (5): SLC24A1, SLC24A5, SLC24A3, SLC24A4, SLC24A2

Column: 12864_2014_6680_MOESM9_ESM.docx-26-Protein_name
Caption: all solute carrier genes (SLC genes) that were expressed in YS epithelium (Additional file **9**)  Additional file 9: SLC gene expression. (DOCX 294 KB)
Genes (6): SLC27A3, SLC27A5, SLC27A1, SLC27A2, SLC27A4, SLC27A6

Column: 12864_2014_6680_MOESM9_ESM.docx-34-Protein_name
Caption: all solute carrier genes (SLC genes) that were expressed in YS epithelium (Additional file **9**)  Additional file 9: SLC gene expression. (DOCX 294 KB)
Genes (10): SLC35D3, SLC35B4, SLC35F6, SLC35A2, SLC35B3, SLC35B2, SLC35D2, SLC35D1, SLC35C1, SLC35H1

Column: 12864_2014_6680_MOESM9_ESM.docx-37-Protein_name
Caption: all solute carrier genes (SLC genes) that were expressed in YS epithelium (Additional file **9**)  Additional file 9: SLC gene expression. (DOCX 294 KB)
Genes (7): SLC38A3, SLC38A2, SLC38A5, SLC38A4, SLC38A1, SLC38A6, SLC38A7

Column: 12864_2014_6680_MOESM9_ESM.docx-43-Protein_name
Caption: all solute carrier genes (SLC genes) that were expressed in YS epithelium (Additional file **9**)  Additional file 9: SLC gene expression. (DOCX 294 KB)
Genes (5): SLC44A1, SLC44A4, SLC44A3, SLC44A5, SLC44A2
